Paper: PMC12301937
Gene lists read by software from the paper's tables and supplementary files (Rummagene). Names were converted to human gene symbols, whatever the organism studied; row order is not kept.

Column: JDB-17-e70131-s001.xlsx-Table_S5-Unnamed_7
Genes (8): H2BC14, H4C11, H4C12, OR10C1, OR12D1, PGBD1, UBD, ZSCAN26
